Paper: PMC11375656
Source: Rummagene, which extracts columns of genes from supplementary tables. Genes are given as human symbols even where the study used another organism, and not in the table's order.

Column: sj-docx-1-cix-10.1177_11769351241275877.docx-4-Gene; sj-docx-1-cix-10.1177_11769351241275877.docx-5-Gene
Genes (5): DDIT3, CEBPB, CEBPA, CEBPD, CEBPG
